Paper: PMC6501285 (part 2 of 2)
Gene lists read by software from the paper's tables and supplementary files (Rummagene). Names were converted to human gene symbols, whatever the organism studied; row order is not kept.

Column: 13075_2019_1894_MOESM3_ESM.xlsx-DOWNREGULATED-Job_Name
Caption: PBMCs and exposed to resting RA PBMCs, we observed 847 DEGs in total, with 2**3**  Table S3. Number of reads successfully mapped and assigned to the metafeature “gene” per sample. (XLSX 3343 kb)
Genes (12): ASIC1 C3orf80 CCDC80 GALNT16 HACD4 LDLRAD4 MAP3K7CL MGARP MYORG NREP PIEZO2 SEC16B

Column: 13075_2019_1894_MOESM3_ESM.xlsx-Downregulated_Features-Cell_adhesion_BP
Caption: PBMCs and exposed to resting RA PBMCs, we observed 847 DEGs in total, with 2**3**  Table S3. Number of reads successfully mapped and assigned to the metafeature “gene” per sample. (XLSX 3343 kb)
Genes (24): ACAN CDH6 CNTNAP3B COL12A1 COL15A1 COL21A1 COL5A1 COMP ISLR ITGA11 ITGA4 ITGA8 ITGBL1 LAMB1 LSAMP MAGI1 NCAM2 NRXN3 PCDH10 POSTN SPOCK1 THBS2 TRO VCAN

Column: 13075_2019_1894_MOESM3_ESM.xlsx-Downregulated_Features-Skeletal_system_development_BP
Caption: PBMCs and exposed to resting RA PBMCs, we observed 847 DEGs in total, with 2**3**  Table S3. Number of reads successfully mapped and assigned to the metafeature “gene” per sample. (XLSX 3343 kb)
Genes (14): ACAN ANKH CLEC3B CMKLR1 COL12A1 COL2A1 COMP DLX5 EXTL1 FGFR1 IGF1 NPR3 POSTN PRELP

Column: 13075_2019_1894_MOESM3_ESM.xlsx-Downregulated_Features-Nervous_system_development_BP
Caption: PBMCs and exposed to resting RA PBMCs, we observed 847 DEGs in total, with 2**3**  Table S3. Number of reads successfully mapped and assigned to the metafeature “gene” per sample. (XLSX 3343 kb)
Genes (19): DCLK1 DLX5 EFNA5 EFNB3 FGF14 GDPD5 IGF1 ITGA8 JAG1 LSAMP PDE5A PRPS1 PTPRR SCN2A SCRG1 SERPINE2 SLIT1 SLIT3 SPOCK1

Column: 13075_2019_1894_MOESM3_ESM.xlsx-Downregulated_Features-Multicellular_organismal_development_BP
Caption: PBMCs and exposed to resting RA PBMCs, we observed 847 DEGs in total, with 2**3**  Table S3. Number of reads successfully mapped and assigned to the metafeature “gene” per sample. (XLSX 3343 kb)
Genes (24): COL15A1 DCLK1 DLX2 DLX5 EFNA5 EFNB3 ERG FHL1 FLG ID3 ITGA8 JAG1 KAZALD1 KIF26B MGP MMP11 NDRG4 RPS4Y1 SERPINE2 SFRP4 SLIT1 SLIT3 TP53 VCAN

Column: 13075_2019_1894_MOESM3_ESM.xlsx-Downregulated_Features-Cell_differentiation_BP
Caption: PBMCs and exposed to resting RA PBMCs, we observed 847 DEGs in total, with 2**3**  Table S3. Number of reads successfully mapped and assigned to the metafeature “gene” per sample. (XLSX 3343 kb)
Genes (17): COL15A1 DCLK1 DLX2 EFNA5 EFNB3 FHL1 ITGA8 KAZALD1 MECOM MGP NDRG4 PAPPA2 SERPINE2 SFRP4 SLIT1 SLIT3 TP53

Column: 13075_2019_1894_MOESM3_ESM.xlsx-UPREGULATED-Input
Caption: PBMCs and exposed to resting RA PBMCs, we observed 847 DEGs in total, with 2**3**  Table S3. Number of reads successfully mapped and assigned to the metafeature “gene” per sample. (XLSX 3343 kb)
Genes (576): ABCA1 ABI3BP ACKR3 ACSL1 ACSL5 ADAM28 ADAMDEC1 ADAMTS4 ADAMTS9 ADAP1 ADCY8 ADGRD1 ADM ADORA2A AFAP1L1 AIM2 ALDH1A3 AMPD3 ANKRD36 ANPEP AOC2 AOC3 AOX1 APBA2 APOBEC3D APOL1 APOL2 APOL3 APOL4 APOL6 ARFGEF3 ARHGAP30 ARHGAP45 ARHGEF37 ART3 ASCL2 ATF3 ATP13A3 B2M BAIAP3 BATF2 BATF3 BCL2A1 BDKRB1 BDKRB2 BEX1 BIRC3 BMAL2 BMP2 BOC BST2 BTN3A1 BTN3A2 BTN3A3 C1QTNF1 C1R C1S C2orf72 C2orf92 C3 CA12 CA9 CABP1 CALHM6 CAMK2N1 CAPN3 CASKIN1 CASP1 CCDC68 CCL20 CCL26 CCL3 CCL5 CCL7 CCL8 CCR1 CCR7 CD163 CD163L1 CD200 CD247 CD274 CD38 CD40 CD44 CD53 CD55 CD74 CD82 CD83 CD96 CDCP1 CDK18 CEACAM1 CEBPB CFAP251 CFAP58 CFAP69 CFH CFHR3 CFLAR CHI3L1 CHI3L2 CIITA CIMAP1B CLDN1 CLDN23 CLDN7 CLEC2B CLGN CLIC6 CLU CMPK2 CNGA3 CNIH3 COL10A1 COL7A1 COXFA4L3 CP CPD CPED1 CPM CPN2 CPXM1 CPXM2 CSF1 CSF2 CSF3 CSGALNACT1 CTSS CX3CL1 CXCL1 CXCL10 CXCL11 CXCL16 CXCL2 CXCL3 CXCL5 CXCL6 CXCL8 CXCL9 CXCR4 CYB5R2 CYBB DAPK2 DAZL DCLK3 DCN DDX60 DDX60L DENND1A DENND2A DGKG DNER DOCK8 DOK6 DPP4 DRAXIN DTNA DTX3L DTX4 DUOX2 DUSP4 DUSP5 DUSP6 EBF2 EBI3 EEF1A2 EHF EID3 ELOVL7 ENC1 ENPEP EPB41L3 EPOR EPSTI1 ERAP2 ERC2 EREG ERO1A ESM1 ETV4 ETV7 FAM111A FAM167A FAM167B FAM20A FBXO2 FBXO32 FBXO6 FCER1G FCGR3A FCMR FCRLA FGF11 FGF2 FLVCR2 FOSL1 FPR2 FTH1 FYB1 GALNT15 GBP1 GBP2 GBP3 GBP4 GBP5 GCH1 GDNF GFPT2 GIMAP2 GJD3 GK GK3 GLYATL1 GMFG GNG11 GNLY GPR160 GPR35 GPR68 GPR84 GPRC5A GRAMD1B GREB1 GRIA1 GRIN2A GRIP2 GSAP GUCY1A2 HCK HELZ2 HEPHL1 HERC6 HFE HIVEP2 HLA-A HLA-B HLA-C HLA-DQA1 HLA-DQB1 HLA-DRB1 HLA-DRB5 HLA-E HMGA2 HS3ST3B1 HS6ST2 HSD11B1 ICAM1 ICAM4 ICAM5 ICOSLG IDO1 IFI27 IFI30 IFI35 IFI44 IFI44L IFI6 IFIH1 IFIT2 IFIT3 IFITM1 IGFBP5 IGFLR1 IKZF1 IL10RA IL11 IL12A IL12RB1 IL15 IL15RA IL18BP IL18R1 IL1A IL1B IL24 IL2RA IL2RB IL32 IL33 IL33R IL4I1 IL6 IL7 IL7R INSIG1 IRAK2 IRAK3 IRF1 IRF7 IRF8 ISG15 ISG20 ISM2 ITGAL ITGAM ITGB3 ITK ITPRIP JADE2 KCNC3 KCNJ2 KCNN3 KCTD4 KISS1R KLF5 KREMEN1 KRT33B KYNU L1CAM LAMB3 LAP3 LBP LCP1 LGALS9 LGI4 LIF LPXN LRIG1 LRRC10B LRRC15 LRRC61 LVRN LY75 LYN LYZ MAFB MAFF MAP3K5 MARCHF3 MCTP2 MDK MEDAG MEFV MEGF10 MGAT3 MGAT4A MGLL MME MMP1 MMP10 MMP12 MMP13 MMP25 MMP3 MMP8 MMP9 MT1A MT1E MT1F MT1G MT1M MT1X MT2A MT3 MTHFD2L MUC13 MX1 MX2 MYB MYEOV MYOCD N4BP2L1 N4BP3 NAGS NAMPT NDP NECTIN3 NEDD4L NFE2L3 NFKBIA NFKBIZ NINJ1 NKAPL NLRC5 NLRP3 NOD2 NOG NOS2 NPPB NRCAM NRK NT5E NTN1 NYAP1 OAS1 OAS2 OAS3 OASL OLAH OSCAR P2RX4 P2RX7 PANX2 PARM1 PARP12 PARP14 PARP9 PDCD1LG2 PDE10A PDE2A PDE4C PDE4D PDPN PDZD4 PDZK1IP1 PELI1 PF4V1 PFKFB3 PFKFB4 PHLDA1 PI3 PID1 PIK3R5 PILRA PIM2 PLA1A PLAAT4 PLCH1 PLD1 PLEK PLPPR4 PLSCR1 POU2F2 PPIF PPP1R16B PPP4R4 PREX1 PRICKLE2 PRRG4 PRRX1 PSD4 PSMB10 PSME2 PTAFR PTGS2 PTH1R PTPRC PTPRH PTPRN QSOX1 RAB27B RASD1 RBM47 RCSD1 REC8 RGS16 RHBDF2 RIGI RIPOR3 RMI2 RND3 RNF144A RNF144B RNF213 RRAD RSAD2 RSPO3 RTP4 S100P S1PR3 SAA1 SAA2 SAMD9L SAMHD1 SAMSN1 SAT1 SDK1 SECTM1 SEMA4D SERPINA9 SERPINB2 SERPINB3 SERPINB4 SERPINB7 SERPING1 SH2B2 SHC3 SLAMF7 SLAMF8 SLC12A7 SLC15A3 SLC16A6 SLC16A8 SLC22A2 SLC22A4 SLC26A4 SLC2A5 SLC37A2 SLC39A14 SLC39A8 SLC43A3 SLC47A1 SLC5A3 SLC7A2 SLC8A2 SLC8A3 SLIT2 SMC2 SMOX SMTNL1 SNAP25 SNX10 SOCS3 SOD2 SOX5 SP6 SPOCK2 SPSB1 SPTA1 SQOR STARD8 STC1 STEAP1 STEAP2 STX11 STYK1 SYT7 SYTL3 TACSTD2 TBX3 TESK2 TFPI2 TFR2 TGFA TGIF1 TGM2 THEMIS2 TLR2 TM4SF1 TMEM132A TMEM132B TMEM140 TMEM158 TMEM229B TMEM255B TMEM51 TMEM71 TMEM74B TNFAIP2 TNFAIP3 TNFAIP6 TNFRSF14 TNFRSF1B TNFSF10 TNFSF13B TNFSF14 TNIP3 TPD52 TRAF1 TRIB1 TRIM36 TRIM69 TRPA1 TRPM2 TSHZ2 TWIST2 TYMP UBE2L6 UCN2 UNC13D UPP1 VEGFA VMO1 VWA8 WARS1 WDR86 WNK4 WNT5A WWC1 XIRP1 ZC3H12A ZMYND15 ZNF792 ZSWIM5

Column: 13075_2019_1894_MOESM3_ESM.xlsx-UPREGULATED-Approved_symbol
Caption: PBMCs and exposed to resting RA PBMCs, we observed 847 DEGs in total, with 2**3**  Table S3. Number of reads successfully mapped and assigned to the metafeature “gene” per sample. (XLSX 3343 kb)
Genes (590): ABCA1 ABI3BP ACKR3 ACSL1 ACSL5 ADAM28 ADAMDEC1 ADAMTS4 ADAMTS9 ADAP1 ADCY8 ADGRD1 ADM ADORA2A AFAP1L1 AIM2 ALDH1A3 AMPD3 ANKRD36 ANPEP AOC2 AOC3 AOX1 APBA2 APOBEC3D APOL1 APOL2 APOL3 APOL4 APOL6 ARFGEF3 ARHGAP30 ARHGAP45 ARHGEF37 ART3 ASCL2 ATF3 ATP13A3 B2M BAIAP3 BATF2 BATF3 BCL2A1 BDKRB1 BDKRB2 BEX1 BIRC3 BMAL2 BMP2 BOC BST2 BTN3A1 BTN3A2 BTN3A3 C1QTNF1 C1R C1S C2orf72 C2orf92 C3 CA12 CA9 CABP1 CALHM6 CAMK2N1 CAPN3 CASKIN1 CASP1 CCDC68 CCL20 CCL26 CCL3 CCL5 CCL7 CCL8 CCR1 CCR7 CD163 CD163L1 CD200 CD247 CD274 CD38 CD40 CD44 CD53 CD55 CD74 CD82 CD83 CD96 CDCP1 CDK18 CEACAM1 CEBPB CFAP251 CFAP58 CFAP69 CFH CFHR3 CFLAR CHI3L1 CHI3L2 CIITA CIMAP1B CLDN1 CLDN23 CLDN7 CLEC2B CLGN CLIC6 CLU CMPK2 CNGA3 CNIH3 COL10A1 COL7A1 COXFA4L3 CP CPD CPED1 CPM CPN2 CPNE2 CPXM1 CPXM2 CSF1 CSF2 CSF3 CSGALNACT1 CTSS CX3CL1 CXCL1 CXCL10 CXCL11 CXCL16 CXCL2 CXCL3 CXCL5 CXCL6 CXCL8 CXCL9 CXCR4 CYB5R2 CYBB CYP11B2 DAPK2 DAZL DCLK3 DCN DDX60 DDX60L DENND1A DENND2A DGKG DNER DOCK8 DOK6 DPP4 DRAXIN DTNA DTX3L DTX4 DUOX2 DUSP4 DUSP5 DUSP6 EBF2 EBI3 EEF1A2 EHF EID3 ELOVL7 ENC1 ENPEP EPB41L3 EPOR EPSTI1 ERAP2 ERC2 EREG ERO1A ESM1 ETV4 ETV7 FAM111A FAM167A FAM167B FAM20A FBXO2 FBXO32 FBXO6 FCER1G FCGR3A FCMR FCRLA FGF11 FGF13 FGF2 FLVCR2 FOSL1 FPR2 FTH1 FYB1 GALNT15 GALNT18 GALNTL5 GBP1 GBP2 GBP3 GBP4 GBP5 GCH1 GDNF GFPT2 GIMAP2 GJD3 GK GK3 GLYATL1 GMFG GNG11 GNLY GPR160 GPR35 GPR68 GPR84 GPRC5A GRAMD1B GREB1 GRIA1 GRIN2A GRIP2 GSAP GUCY1A2 HCK HELZ2 HEPHL1 HERC6 HFE HIVEP2 HLA-A HLA-B HLA-C HLA-DQA1 HLA-DQB1 HLA-DRB1 HLA-DRB5 HLA-E HMGA2 HOMER2 HS3ST3B1 HS6ST2 HSD11B1 ICAM1 ICAM4 ICAM5 ICOSLG IDO1 IFI27 IFI30 IFI35 IFI44 IFI44L IFI6 IFIH1 IFIT2 IFIT3 IFITM1 IGFBP5 IGFLR1 IKZF1 IL10RA IL11 IL12A IL12RB1 IL15 IL15RA IL18BP IL18R1 IL1A IL1B IL24 IL2RA IL2RB IL32 IL33 IL33R IL4I1 IL6 IL7 IL7R INSIG1 IRAK2 IRAK3 IRF1 IRF7 IRF8 ISG15 ISG20 ISM2 ITGAL ITGAM ITGB3 ITK ITPRIP JADE2 KCNC3 KCNJ2 KCNN3 KCTD4 KISS1R KLF5 KREMEN1 KRT33B KYNU L1CAM LAMB3 LAP3 LBP LCP1 LGALS9 LGI4 LIF LPXN LRIG1 LRRC10B LRRC15 LRRC61 LVRN LY75 LYN LYZ MAFB MAFF MAP3K5 MARCHF3 MCTP2 MDK MEDAG MEFV MEGF10 MGAT3 MGAT4A MGLL MME MMP1 MMP10 MMP12 MMP13 MMP25 MMP3 MMP8 MMP9 MOGAT3 MT1A MT1E MT1F MT1G MT1M MT1X MT2A MT3 MTHFD2L MUC13 MX1 MX2 MYB MYEOV MYOCD N4BP2L1 N4BP3 NAGS NAMPT NANOS2 NDP NECTIN3 NEDD4L NFE2L3 NFKBIA NFKBIZ NINJ1 NKAPL NLRC5 NLRP3 NOD2 NOG NOS2 NPPB NRCAM NRK NT5E NTN1 NYAP1 OAS1 OAS2 OAS3 OASL OLAH OSCAR P2RX4 P2RX7 PANX2 PARM1 PARP12 PARP14 PARP9 PDCD1LG2 PDE10A PDE2A PDE4C PDE4D PDPN PDZD4 PDZK1IP1 PELI1 PF4V1 PFKFB3 PFKFB4 PHLDA1 PI3 PID1 PIK3R5 PILRA PIM2 PLA1A PLAAT4 PLCH1 PLD1 PLEK PLPPR4 PLSCR1 POU2F2 PPIF PPP1R16B PPP4R4 PREX1 PRICKLE2 PRKCSH PRRG4 PRRX1 PSD4 PSMB10 PSME2 PTAFR PTGS2 PTH1R PTPRC PTPRH PTPRN QSOX1 RAB27B RASD1 RBM47 RCSD1 REC8 RGS16 RHBDF2 RIGI RIPOR3 RMI2 RND3 RNF144A RNF144B RNF213 RRAD RSAD2 RSPO3 RTP4 S100G S100P S1PR3 SAA1 SAA2 SAMD9L SAMHD1 SAMSN1 SAT1 SDK1 SECTM1 SEMA4D SERPINA9 SERPINB2 SERPINB3 SERPINB4 SERPINB7 SERPING1 SH2B2 SHC3 SLAMF7 SLAMF8 SLC12A7 SLC15A3 SLC16A6 SLC16A8 SLC22A2 SLC22A4 SLC26A4 SLC2A5 SLC37A2 SLC38A1 SLC39A14 SLC39A8 SLC43A3 SLC47A1 SLC5A3 SLC7A2 SLC8A2 SLC8A3 SLIT2 SLIT3 SMC2 SMOX SMTNL1 SNAP25 SNX10 SOCS3 SOD2 SOX5 SP6 SPOCK2 SPSB1 SPTA1 SQOR STARD8 STC1 STEAP1 STEAP2 STX11 STYK1 SYT7 SYTL3 TACSTD2 TBX3 TESK2 TFPI2 TFR2 TGFA TGIF1 TGM2 THEMIS2 TLR2 TM4SF1 TMEM132A TMEM132B TMEM140 TMEM158 TMEM229B TMEM255B TMEM51 TMEM71 TMEM74B TNFAIP2 TNFAIP3 TNFAIP6 TNFRSF14 TNFRSF1B TNFSF10 TNFSF13B TNFSF14 TNIP3 TOX4 TPD52 TRAF1 TRIB1 TRIM36 TRIM69 TRPA1 TRPM2 TSHZ2 TWIST2 TYMP UBE2L6 UCN2 UNC13D UPP1 UTS2 VEGFA VMO1 VWA8 WARS1 WDR86 WNK4 WNT5A WWC1 XIRP1 ZC3H12A ZMYND15 ZNF792 ZSWIM5

Column: 13075_2019_1894_MOESM3_ESM.xlsx-UPREGULATED-HGNC_ID
Caption: PBMCs and exposed to resting RA PBMCs, we observed 847 DEGs in total, with 2**3**  Table S3. Number of reads successfully mapped and assigned to the metafeature “gene” per sample. (XLSX 3343 kb)
Genes (590): ABCA1 ABI3BP ACKR3 ACSL1 ACSL5 ADAM28 ADAMDEC1 ADAMTS4 ADAMTS9 ADAP1 ADCY8 ADGRD1 ADM ADORA2A AFAP1L1 AIM2 ALDH1A3 AMPD3 ANKRD36 ANPEP AOC2 AOC3 AOX1 APBA2 APOBEC3D APOL1 APOL2 APOL3 APOL4 APOL6 ARFGEF3 ARHGAP30 ARHGAP45 ARHGEF37 ART3 ASCL2 ATF3 ATP13A3 B2M BAIAP3 BATF2 BATF3 BCL2A1 BDKRB1 BDKRB2 BEX1 BIRC3 BMAL2 BMP2 BOC BST2 BTN3A1 BTN3A2 BTN3A3 C1QTNF1 C1R C1S C2orf72 C2orf92 C3 CA12 CA9 CABP1 CALHM6 CAMK2N1 CAPN3 CASKIN1 CASP1 CCDC68 CCL20 CCL26 CCL3 CCL5 CCL7 CCL8 CCR1 CCR7 CD163 CD163L1 CD200 CD247 CD274 CD38 CD40 CD44 CD53 CD55 CD74 CD82 CD83 CD96 CDCP1 CDK18 CEACAM1 CEBPB CFAP251 CFAP58 CFAP69 CFH CFHR3 CFLAR CHI3L1 CHI3L2 CIITA CIMAP1B CLDN1 CLDN23 CLDN7 CLEC2B CLGN CLIC6 CLU CMPK2 CNGA3 CNIH3 COL10A1 COL7A1 COXFA4L3 CP CPD CPED1 CPM CPN2 CPNE2 CPXM1 CPXM2 CSF1 CSF2 CSF3 CSGALNACT1 CTSS CX3CL1 CXCL1 CXCL10 CXCL11 CXCL16 CXCL2 CXCL3 CXCL5 CXCL6 CXCL8 CXCL9 CXCR4 CYB5R2 CYBB CYP11B2 DAPK2 DAZL DCLK3 DCN DDX60 DDX60L DENND1A DENND2A DGKG DNER DOCK8 DOK6 DPP4 DRAXIN DTNA DTX3L DTX4 DUOX2 DUSP4 DUSP5 DUSP6 EBF2 EBI3 EEF1A2 EHF EID3 ELOVL7 ENC1 ENPEP EPB41L3 EPOR EPSTI1 ERAP2 ERC2 EREG ERO1A ESM1 ETV4 ETV7 FAM111A FAM167A FAM167B FAM20A FBXO2 FBXO32 FBXO6 FCER1G FCGR3A FCMR FCRLA FGF11 FGF13 FGF2 FLVCR2 FOSL1 FPR2 FTH1 FYB1 GALNT15 GALNT18 GALNTL5 GBP1 GBP2 GBP3 GBP4 GBP5 GCH1 GDNF GFPT2 GIMAP2 GJD3 GK GK3 GLYATL1 GMFG GNG11 GNLY GPR160 GPR35 GPR68 GPR84 GPRC5A GRAMD1B GREB1 GRIA1 GRIN2A GRIP2 GSAP GUCY1A2 H2BC4 HCK HELZ2 HEPHL1 HERC6 HFE HIVEP2 HLA-A HLA-B HLA-C HLA-DQA1 HLA-DQB1 HLA-DRB1 HLA-DRB5 HLA-E HMGA2 HOMER2 HS3ST3B1 HS6ST2 HSD11B1 ICAM1 ICAM4 ICAM5 ICOSLG IDO1 IFI27 IFI30 IFI35 IFI44 IFI44L IFI6 IFIH1 IFIT2 IFIT3 IFITM1 IGFBP5 IGFLR1 IKZF1 IL10RA IL11 IL12A IL12RB1 IL15 IL15RA IL18BP IL18R1 IL1A IL1B IL24 IL2RA IL2RB IL32 IL33 IL33R IL4I1 IL6 IL7 IL7R INSIG1 IRAK2 IRAK3 IRF1 IRF7 IRF8 ISG15 ISG20 ISM2 ITGAL ITGAM ITGB3 ITK ITPRIP JADE2 KCNC3 KCNJ2 KCNN3 KCTD4 KISS1R KLF5 KREMEN1 KRT33B KYNU L1CAM LAMB3 LAP3 LBP LCP1 LGALS9 LGI4 LIF LPXN LRIG1 LRRC10B LRRC15 LRRC61 LVRN LY75 LYN LYZ MAFB MAFF MAP3K5 MARCHF3 MCTP2 MDK MEDAG MEFV MEGF10 MGAT3 MGAT4A MGLL MME MMP1 MMP10 MMP12 MMP13 MMP25 MMP3 MMP8 MMP9 MOGAT3 MT1A MT1E MT1F MT1G MT1M MT1X MT2A MT3 MTHFD2L MUC13 MX1 MX2 MYB MYEOV MYOCD N4BP2L1 N4BP3 NAGS NAMPT NANOS2 NDP NECTIN3 NEDD4L NFE2L3 NFKBIA NFKBIZ NINJ1 NKAPL NLRC5 NLRP3 NOD2 NOG NOS2 NPPB NRCAM NRK NT5E NTN1 NYAP1 OAS1 OAS2 OAS3 OASL OLAH OSCAR P2RX4 P2RX7 PANX2 PARM1 PARP12 PARP14 PARP9 PDCD1LG2 PDE2A PDE4C PDE4D PDPN PDZD4 PDZK1IP1 PELI1 PF4V1 PFKFB3 PFKFB4 PHLDA1 PI3 PID1 PIK3R5 PILRA PIM2 PLA1A PLAAT4 PLCH1 PLD1 PLEK PLPPR4 PLSCR1 POU2F2 PPIF PPP1R16B PPP4R4 PREX1 PRICKLE2 PRKCSH PRRG4 PRRX1 PSD4 PSMB10 PSME2 PTAFR PTGS2 PTH1R PTPRC PTPRH PTPRN QSOX1 RAB27B RASD1 RBM47 RCSD1 REC8 RGS16 RHBDF2 RIGI RIPOR3 RMI2 RND3 RNF144A RNF144B RNF213 RRAD RSAD2 RSPO3 RTP4 S100G S100P S1PR3 SAA1 SAA2 SAMD9L SAMHD1 SAMSN1 SAT1 SDK1 SECTM1 SEMA4D SERPINA9 SERPINB2 SERPINB3 SERPINB4 SERPINB7 SERPING1 SH2B2 SHC3 SLAMF7 SLAMF8 SLC12A7 SLC15A3 SLC16A6 SLC16A8 SLC22A2 SLC22A4 SLC26A4 SLC2A5 SLC37A2 SLC38A1 SLC39A14 SLC39A8 SLC43A3 SLC47A1 SLC5A3 SLC7A2 SLC8A2 SLC8A3 SLIT2 SLIT3 SMC2 SMOX SMTNL1 SNAP25 SNX10 SOCS3 SOD2 SOX5 SP6 SPOCK2 SPSB1 SPTA1 SQOR STARD8 STC1 STEAP1 STEAP2 STX11 STYK1 SYT7 SYTL3 TACSTD2 TBX3 TESK2 TFPI2 TFR2 TGFA TGIF1 TGM2 THEMIS2 TLR2 TM4SF1 TMEM132A TMEM132B TMEM140 TMEM158 TMEM229B TMEM255B TMEM51 TMEM71 TMEM74B TNFAIP2 TNFAIP3 TNFAIP6 TNFRSF14 TNFRSF1B TNFSF10 TNFSF13B TNFSF14 TNIP3 TOX4 TPD52 TRAF1 TRIB1 TRIM36 TRIM69 TRPA1 TRPM2 TSHZ2 TWIST2 TYMP UBE2L6 UCN2 UNC13D UPP1 UTS2 VEGFA VMO1 VWA8 WARS1 WDR86 WNK4 WNT5A WWC1 XIRP1 ZC3H12A ZMYND15 ZNF792 ZSWIM5

Column: 13075_2019_1894_MOESM3_ESM.xlsx-UPREGULATED-Unnamed_7
Caption: PBMCs and exposed to resting RA PBMCs, we observed 847 DEGs in total, with 2**3**  Table S3. Number of reads successfully mapped and assigned to the metafeature “gene” per sample. (XLSX 3343 kb)
Genes (33): ACKR3 ADGRD1 ARFGEF3 ARHGAP45 C2orf92 CALHM6 CFAP58 CFAP69 CPED1 CXCL8 DRAXIN ERO1A FCMR FYB1 GALNT18 GK3 GRIP2 GSAP HELZ2 HFE ITGB3 LVRN MEDAG NECTIN3 NYAP1 PDE10A PLPPR4 RIPOR3 SQOR THEMIS2 TMEM255B TMEM74B VWA8

Column: 13075_2019_1894_MOESM3_ESM.xlsx-Upregulated_Features-immune_response_BP
Caption: PBMCs and exposed to resting RA PBMCs, we observed 847 DEGs in total, with 2**3**  Table S3. Number of reads successfully mapped and assigned to the metafeature “gene” per sample. (XLSX 3343 kb)
Genes (72): ADAMDEC1 AIM2 B2M C1R CCL20 CCL26 CCL3 CCL5 CCL7 CCL8 CCR1 CCR7 CD274 CD74 CD96 CEBPB CIITA CSF2 CSF3 CTSS CX3CL1 CXCL1 CXCL10 CXCL11 CXCL2 CXCL3 CXCL5 CXCL6 CXCL9 FCGR3A FTH1 GBP2 HFE HLA-A HLA-B HLA-C HLA-DQA1 HLA-DQB1 HLA-DRB1 HLA-DRB5 HLA-E IFI35 IFI44L IFI6 IL12A IL15 IL18R1 IL1A IL1B IL32 IL33R IL6 IL7 IL7R IRF8 LIF LY75 OAS1 OAS2 OAS3 OASL PDCD1LG2 PF4V1 PTAFR SAMHD1 SECTM1 SEMA4D SERPINB4 TLR2 TNFRSF14 TNFSF10 TNFSF14

Column: 13075_2019_1894_MOESM3_ESM.xlsx-Upregulated_Features-Cytokine_mediated_signaling_pathway_BP
Caption: PBMCs and exposed to resting RA PBMCs, we observed 847 DEGs in total, with 2**3**  Table S3. Number of reads successfully mapped and assigned to the metafeature “gene” per sample. (XLSX 3343 kb)
Genes (51): B2M CCR1 CD44 CD74 CIITA CSF3 CX3CL1 DUOX2 EBI3 EREG GBP1 GBP2 HCK HLA-A HLA-B HLA-C HLA-DRB1 HLA-DRB5 HLA-E ICAM1 IFI27 IFI30 IFI35 IFI6 IFIT2 IFIT3 IFITM1 IL12RB1 IL15RA IL1A IL1B IL2RB IL33R IL6 IRAK3 IRF1 IRF7 IRF8 ISG15 ISG20 MT2A MX1 MX2 OAS1 OAS2 OAS3 OASL PTAFR PTPRN SH2B2 SOCS3

Column: 13075_2019_1894_MOESM3_ESM.xlsx-Upregulated_Features-Inflammatory_response_BP
Caption: PBMCs and exposed to resting RA PBMCs, we observed 847 DEGs in total, with 2**3**  Table S3. Number of reads successfully mapped and assigned to the metafeature “gene” per sample. (XLSX 3343 kb)
Genes (47): ADORA2A AOC3 AOX1 APOL3 BDKRB1 BDKRB2 BMP2 C3 CCL20 CCL26 CCL3 CCL5 CCL7 CCL8 CCR1 CCR7 CD163 CEBPB CSF1 CXCL1 CXCL10 CXCL11 CXCL2 CXCL3 CXCL6 CXCL9 FPR2 GPR68 IDO1 IL1A IL1B IL6 IRAK2 ITGAL LY75 LYN LYZ MEFV MGLL MMP25 NFKBIZ NPPB P2RX7 PDPN PTAFR S1PR3 TNFAIP6

Column: 13075_2019_Article_1894.nxml--Symbol
Caption: resting RA PBMCs, we observed 847 DEGs in total, with 236 genes downregulated and 6**1**  Top 20 most significantly differentially expressed genes when comparing the transcriptomes of the bone marrow mesenchymal stem cells (BM-MSCs) exposed to activated peripheral blood mononuclear cells (PBMCs) from rheumatoid arthritis patients and BM-MSCs exposed to resting PBMCs from RA patients. Positive logarithm of the fold change (Log2FC) indicates greater expression on BM-MSCs exposed to activated PBMCsMMP8IDO1GBP5HCKPOU2F2CSF3CCL20IL1BC15orf48NOD2GBP4AMPD3IL32CCL5STEAP2IFI6OAS2CXCL1XIRP1SLC43A3
Genes (20): AMPD3 CCL20 CCL5 COXFA4L3 CSF3 CXCL1 GBP4 GBP5 HCK IDO1 IFI6 IL1B IL32 MMP8 NOD2 OAS2 POU2F2 SLC43A3 STEAP2 XIRP1
